Paper: PMC9637049
Source: Rummagene, which extracts columns of genes from supplementary tables. Genes are given as human symbols even where the study used another organism, and not in the table's order.

Column: mmc7.docx-0-Gene
Genes (5): CYP7B1, HSD11B2, CH25H, CYP7A1, ACTB
